Paper: PMC10148847
Source: Rummagene, which extracts columns of genes from supplementary tables. Genes are given as human symbols even where the study used another organism, and not in the table's order.

Column: 41598_2023_33002_MOESM1_ESM.docx-1-Maternal_urine_MEOHP_late_pregnancy_8
Caption: phthalate concentrations in the maternal group; similarly, for phthalate concentrations in the birth group, **1**  Supplementary Information
Genes (24): PAK1 PCGF3 ANGPTL6 FLYWCH1 QTGAL AGAP1 COL23A1 ZFYVE19 VSTM4 NAA60 GSTO1 RASSF8 PTPRN2 METTL4 GPATCH2 SLC12A7 FAM20C ATP11B TBC1D22A KLC3 BLCAP PF4 SP7 SDK1

Column: 41598_2023_Article_33002.nxml--Overlapping_gene
Caption: MEHHP, MnBP, and DEHP, 5, 5, 6, and 6 DMRs were identified, respectively, with **3**  Differentially methylated regions (DMRs) associated with phthalate concentration variablesRP11-420N3.2PLXNC1SLC23A2SLC12A4EHBP1L1RP11-896J10.3;SFTA3MPDU1CTC-246B18.8TBC1D7RP11-359K18.3ADARB2C15orf52VARSFRMD4BMCPH1;CTD-2541M15.1FREM2SURF6ESYT2GALNT8;KCNA6CHFREMC7WDR27ITIH5UVSSAMCPH1; CTD-2541M15.1RP11-896J10.3; SFTA3EME2
Genes (20): ESYT2 EMC7 FREM2 WDR27 ITIH5 UVSSA MPDU1 SLC12A4 CHFR ADARB2 SURF6 LRFN1 FRMD4B CCDC9B EME2 EHBP1L1 SLC23A2 PLXNC1 VARS1 TBC1D7
